Paper: PMC6753499
Gene lists read by software from the paper's tables and supplementary files (Rummagene). Names were converted to human gene symbols, whatever the organism studied; row order is not kept.

Column: gkz590.nxml--Gene
Caption: 5 DMRs identified by coMethDMR_randCoef were also identified by IMA_mean. Among these, two DMRs (chr**2**)  Differentially methylated regions associated with AD stages identified by coMethDMRSEPT5;GP1BBPCNTKIF1AHOXA3KCNJ10RHBDF2HOXA6ATP2A3MBPSPNTTC22HMHA1SLC44A2
Genes (12): KCNJ10, TTC22, SPN, HOXA3, ARHGAP45, KIF1A, HOXA6, MBP, SLC44A2, ATP2A3, RHBDF2, PCNT
